Paper: PMC9032979
Source: Rummagene, which extracts columns of genes from supplementary tables. Genes are given as human symbols even where the study used another organism, and not in the table's order.

Column: nutrients-14-01676.nxml--Protein
Caption: significantly altered (p < 0.1) by CGA at 50, 100, and 200 μg/mL, respectively. **Table 1**  Differentially expressed proteins between control and chlorogenic acid treatment groups by iTRAQ methodFCSPTAN1HMGB1AHNAKVSNL1PSAPHPCAL1ZC3H15GAPDHCPLX2CFL1PGK1KRT18GLUD1ATP5BIDH1EIF3ATPRPRDX6SRRTLMO7NASPCALRPNPOHSPA5CALD1PTGES3VDAC1WDR1ENO1ATICRPLP2HSPA9MYL6FKBP4RPL23ATPD52L2NIPSNAP3ATPM3NDUFAB1CYCSPDLIM5ANPEPADKATP5JPCBD1UGDHNDUFAF2TTC1LASP1ALDOAFTH1ACAA2ENSABAT1RPL13UGGT1UBQLN1MESDC2NUTF2STRAPCOX5B
Genes (60): ACAA2, ADK, AHNAK, ALDOA, ANPEP, ATIC, ATP5F1B, ATP5PF, CALD1, CALR, CFL1, COX5B, CPLX2, CYCS, EIF3A, ENO1, ENSA, FKBP4, FTH1, GAPDH, GLUD1, HMGB1, HPCAL1, HSPA5, HSPA9, IDH1, KRT18, LASP1, LMO7, MESD, MYL6, NASP, NDUFAB1, NDUFAF2, NIPSNAP3A, NUTF2, PCBD1, PDLIM5, PGK1, PNPO, PRDX6, PSAP, PTGES3, RPL13, RPL23A, RPLP2, SPTAN1, SRRT, STRAP, TPD52L2, TPM3, TPR, TTC1, UBQLN1, UGDH, UGGT1, VDAC1, VSNL1, WDR1, ZC3H15
